Paper: PMC8528894
Source: Rummagene, which extracts columns of genes from supplementary tables. Genes are given as human symbols even where the study used another organism, and not in the table's order.

Column: 41419_2021_4212_MOESM3_ESM.xlsx-Sheet1-Gene
Caption: and the rest cells were digested by trypsin and re-cultured in DMEM supplemented with **2**  Supplementary Table 2
Genes (51): DDB2, EPC1, EID2, DNMT3B, ASF1B, DNAJC2, ACTR3B, BAP1, E2F6, BAZ2A, ELP6, DPY30, EYA2, EZH2, ANP32A, CRB2, DTX3L, AURKB, CUL1, BANP, BAZ2B, BABAM1, DNMT1, CUL4B, ATR, ASH2L, EXOSC9, ACTR6, DDX50, EYA1, ARID1B, EID2B, ELP3, AURKA, ACTR8, ASXL3, A1CF, BAHD1, ACTL6B, EXOSC1, BARD1, DMAP1, EXOSC8, CSNK2A1, ARID4A, BRCA2, BAZ1A, DNTTIP2, DNAJC1, APOBEC1, DPPA3

Column: 41419_2021_4212_MOESM3_ESM.xlsx-Sheet1-Gene_1
Caption: and the rest cells were digested by trypsin and re-cultured in DMEM supplemented with **2**  Supplementary Table 2
Genes (51): H2AJ, H4C6, GADD45A, H4C9, H3C14, H4C12, H4C8, HDAC10, GADD45G, GATAD2B, H1-5, H4C4, GFI1B, H2AC15, H2AZ2, H2BC5, H3-3A, HMGB1, FOXA1, HINFP, H1-3, HDAC1, H1-7, H2AC11, FBL, H4C5, H2AC8, H3C13, H1-10, FOXO1, HDAC6, H3-3B, H3-7, FOXP2, H2BC18, FBRSL1, HMG20B, FBRS, H1-0, FOXP3, ABRAXAS1, H2AC17, HCFC1, H3C2, HDAC4, HP1BP3, H2AC16, HDAC5, H1-4, H2AB2, H2BC14

Column: 41419_2021_4212_MOESM3_ESM.xlsx-Sheet1-Gene_2
Caption: and the rest cells were digested by trypsin and re-cultured in DMEM supplemented with **2**  Supplementary Table 2
Genes (56): MEN1, KDM8, MAP3K7, MAZ, HUWE1, PPM1G, LEO1, PAGR1, JDP2, NPAS2, KDM1B, PCGF1, INO80E, PCGF6, PPP4R2, PAF1, NCOA3, NSL1, PHIP, KAT5, PHF19, PHF13, MAPKAPK3, L3MBTL3, NCOR1, KDM5A, NAP1L1, MYO1C, KMT2B, INO80, PCNA, MASTL, PCGF5, NCOA1, NUCLEOLIN, KMT2C, PDP1, PHF14, NFRKB, MTA1, MBIP, MBTD1, JMJD6, ING4, MORF4L2, KDM6B, PBK, NCOA2, NSD3, PAK2, KANSL2, KDM3B, L3MBTL1, IKZF1, JMJD1C, HPF1

Column: 41419_2021_4212_MOESM3_ESM.xlsx-Sheet1-Gene_3
Caption: and the rest cells were digested by trypsin and re-cultured in DMEM supplemented with **2**  Supplementary Table 2
Genes (51): SIRT7, SMYD2, SMARCA5, SAP30L, PRMT7, PPP4R2, PRDM6, PRDM1, SFMBT2, RNF8, RUVBL2, PRDM9, SCML2, PRKAG3, SMARCAD1, RAG2, PRKCA, RRP8, PRPF31, SIN3B, PPP4R3A, SMARCC1, RNF40, SP1, SKP1, SETDB1, PRKAG2, PRMT1, SNAI2, RNF168, RAD54L, PRDM13, SCML4, SP100, RPS6KA4, PRKCD, RBBP7, RUVBL1, SLBP, RBX1, SHPRH, SAFB, SAP130, PRDM7, RAD51, RMI1, SETD1B, SETD6, RARA, RCOR1, SET

Column: 41419_2021_4212_MOESM3_ESM.xlsx-Sheet1-Gene_4
Caption: and the rest cells were digested by trypsin and re-cultured in DMEM supplemented with **2**  Supplementary Table 2
Genes (50): SUPT7L, SP140, TBL1XR1, USP7, SRCAP, TEX10, TONSL, TOP2A, USP15, SUV39H1, USP46, SUZ12, UBR5, ZNF592, SPEN, UBE2A, TAF9B, TRIM24, TNP1, SUV39H2, TAF10, ZHX1, UBE2D3, TET3, USP16, WDR77, SUPT3H, UBE2H, VPS72, TAF1L, SS18L2, ZRANB3, TOP2B, USP44, STK4, TRIM33, ZBTB33, TDG, WAC, ZMYM3, UCHL5, USP22, YWHAE, UBR7, ZCWPW1, ZMYM2, ZFP57, TAF3, TADA3, SSRP1

Column: 41419_2021_4212_MOESM4_ESM.xlsx-Sheet1-ANP32A
Caption: mechanism that facilitates the survival and proliferation of cancer cells in nutrient-deficient tumor microenvironments [1**3**]  Supplementary Table 3
Genes (9): DPY30, H2AZ2, ASF1B, AURKA, DNMT1, AURKB, EZH2, BARD1, BRCA2

Column: 41419_2021_4212_MOESM4_ESM.xlsx-Sheet1-H3F3A
Caption: mechanism that facilitates the survival and proliferation of cancer cells in nutrient-deficient tumor microenvironments [1**3**]  Supplementary Table 3
Genes (9): HCFC1, HPF1, HMG20B, HDAC1, PBK, HMGB1, L3MBTL3, MAZ, NSL1

Column: 41419_2021_4212_MOESM4_ESM.xlsx-Sheet1-PCNA
Caption: mechanism that facilitates the survival and proliferation of cancer cells in nutrient-deficient tumor microenvironments [1**3**]  Supplementary Table 3
Genes (9): PHF13, PHF14, PRMT7, PRDM6, PHF19, PRPF31, RBBP7, RAD54L, RAD51

Column: 41419_2021_4212_MOESM4_ESM.xlsx-Sheet1-RNF168
Caption: mechanism that facilitates the survival and proliferation of cancer cells in nutrient-deficient tumor microenvironments [1**3**]  Supplementary Table 3
Genes (10): SUV39H1, USP46, SUV39H2, SMYD2, TONSL, SLBP, SCML2, UBR7, TOP2A, RPS6KA4

Column: 41419_2021_4212_MOESM5_ESM.xlsx-Sheet1-Primers_for_RT-qPCT
Caption: to the manufacturer’s instructions. After transfection, lentivirus particles in the medium were collected every 2**4**  Supplementary Table 4
Genes (16): TIGAR, EZH2, PER2, PDK1, PGAM1, HK1, CCL20, ENO1, EED, GPI, GLS, PDP1, SUZ12, LDHA, TXNIP, G6PD
